Source: Rummagene, which extracts columns of genes from supplementary tables. Genes are given as human symbols even where the study used another organism, and not in the table's order.

Genes (5): CLSTN2, DPYD, FBXL13, SAMD12, SEMA6A
Column: animals-15-01586.nxml-Table_2-Gene

Genes (5): FBXL13, FBXL7, RSBN1L, SAMD12, SH3BP4
Column: animals-15-01586.nxml-Table_3-Gene

Paper: PMC12153695
